Paper: PMC9432485
Source: Rummagene, which extracts columns of genes from supplementary tables. Genes are given as human symbols even where the study used another organism, and not in the table's order.

Column: crc-22-0061-s01.xlsx-S3-Metabolic_genes
Caption: data were obtained through FireBrowse. File names from each cancer site are documented in **Supplementary Table S17**  Supplementary Tables  Click here for additional data file
Genes (2478): A1CF, A3GALT2, A4GALT, A4GNT, AACS, AADAC, AADACL2, AADAT, AANAT, AASDH, AASDHPPT, AASS, ABAT, ABCA2, ABCB11, ABCB6, ABCB7, ABCD1, ABCD2, ABCD3, ABCG1, ABHD1, ABHD10, ABHD11, ABHD12, ABHD12B, ABHD13, ABHD14A, ABHD14B, ABHD2, ABHD3, ABHD4, ABHD5, ABHD6, ABHD8, ABO, ACAA1, ACAA2, ACACA, ACACB, ACAD10, ACAD11, ACAD8, ACAD9, ACADL, ACADM, ACADS, ACADSB, ACADVL, ACAT1, ACAT2, ACBD3, ACBD4, ACBD5, ACBD6, ACE, ACE2, ACER1, ACER2, ACER3, ACHE, ACKR3, ACLY, ACMSD, ACO1, ACO2, ACOD1, ACOT11, ACOT12, ACOT13, ACOT4, ACOT6, ACOT7, ACOT8, ACOT9, ACOX1, ACOX2, ACOX3, ACOXL, ACP6, ACSBG1, ACSBG2, ACSF2, ACSF3, ACSL1, ACSL3, ACSL4, ACSL5, ACSL6, ACSM1, ACSM2A, ACSM2B, ACSM3, ACSM4, ACSM5, ACSM6, ACSS1, ACSS2, ACSS3, ACY1, ACY3, ACYP1, ACYP2, ADA, ADA2, ADAD1, ADAD2, ADCY1, ADCY10, ADCY2, ADCY4, ADCY6, ADCY7, ADCY8, ADCY9, ADGRF5, ADH1A, ADH1B, ADH1C, ADH4, ADH5, ADH6, ADH7, ADHFE1, ADI1, ADIPOQ, ADIPOR1, ADIPOR2, ADK, ADM, ADO, ADORA2A, ADORA2B, ADPGK, ADSL, ADSS1, ADSS2, AFG3L2, AFMID, AGA, AGAP2, AGK, AGL, AGMAT, AGMO, AGPAT1, AGPAT2, AGPAT3, AGPAT4, AGPAT5, AGPS, AGRN, AGXT, AGXT2, AHCY, AHCYL1, AHCYL2, AIFM1, AJUBA, AK1, AK2, AK3, AK4, AK5, AK7, AK8, AKAP12, AKR1A1, AKR1B1, AKR1B10, AKR1B15, AKR1C1, AKR1C2, AKR1C3, AKR1C4, AKR1D1, AKR1E2, AKR7A2, AKR7A3, AKT1, AKT2, AKT3, ALAD, ALAS1, ALAS2, ALDH16A1, ALDH18A1, ALDH1A1, ALDH1A2, ALDH1A3, ALDH1B1, ALDH1L1, ALDH1L2, ALDH2, ALDH3A1, ALDH3A2, ALDH3B1, ALDH3B2, ALDH4A1, ALDH5A1, ALDH6A1, ALDH7A1, ALDH8A1, ALDH9A1, ALDOA, ALDOB, ALDOC, ALG1, ALG10, ALG10B, ALG12, ALG13, ALG14, ALG2, ALG3, ALG5, ALG6, ALG8, ALG9, ALOX12, ALOX12B, ALOX15, ALOX15B, ALOX5, ALOX5AP, ALOXE3, ALPI, AMACR, AMD1, AMDHD1, AMDHD2, AMPD1, AMPD2, AMPD3, AMT, AMY2B, ANG, ANGPTL4, ANKZF1, ANXA1, ANXA2, AOAH, AOC1, AOC2, AOC3, AOX1, APEH, APOA1, APOA2, APOA4, APOA5, APOB, APOC1, APOC2, APOC3, APOE, APRT, AQP7, ARAF, ARF1, ARF3, ARG1, ARG2, ARPP19, ARSA, ARSB, ARSD, ARSF, ARSG, ARSJ, ARSK, ARSL, ARTN, ARV1, AS3MT, ASAH1, ASAH2, ASAH2B, ASL, ASMT, ASNS, ASNSD1, ASPA, ASPG, ASPNAT, ASRGL1, ASS1, ATF3, ATIC, ATM, ATP1A1, ATP1B1, ATP5F1A, ATP5F1B, ATP5F1C, ATP5F1D, ATP5F1E, ATP5MC1, ATP5MC2, ATP5MC3, ATP5ME, ATP5MF, ATP5MG, ATP5PB, ATP5PD, ATP5PF, ATP5PO, ATP6AP1, ATP6V0B, ATP6V0C, ATP6V0E1, ATP6V1C1, ATP6V1D, ATP6V1E1, ATP6V1F, ATP6V1G1, ATP6V1H, ATP7A, AUH, AURKA, AVP, AVPR1A, AZIN2, B3GALNT1, B3GALT1, B3GALT2, B3GALT4, B3GALT5, B3GALT6, B3GAT1, B3GAT3, B3GLCT, B3GNT2, B3GNT3, B3GNT4, B3GNT5, B3GNT6, B3GNT7, B3GNT8, B3GNT9, B4GALNT1, B4GALNT2, B4GALNT3, B4GALNT4, B4GALT1, B4GALT2, B4GALT3, B4GALT4, B4GALT5, B4GALT6, B4GALT7, BAAT, BAD, BAX, BBOX1, BCAN, BCAT1, BCAT2, BCHE, BCKDHA, BCKDHB, BCL2, BCO1, BCO2, BDH1, BDH2, BGN, BHLHE40, BHMT, BHMT2, BIK, BLVRA, BLVRB, BMP2, BMP5, BMP6, BMX, BNIP3L, BPGM, BPHL, BPNT1, BPNT2, BRAF, BRCA1, BRS3, BST1, BTD, BTG1, C1GALT1, C3, CA1, CA10, CA11, CA12, CA13, CA14, CA2, CA3, CA4, CA5A, CA5B, CA6, CA7, CA8, CA9, CACNA1H, CAD, CALM1, CALM2, CALM3, CALML3, CALML5, CALML6, CANT1, CAPN2, CAPN5, CASP6, CASP7, CAT, CAV1, CAVIN1, CAVIN3, CBL, CBLB, CBLC, CBR1, CBR3, CBR4, CBS, CCDC102B, CCDC3, CCN1, CCN2, CCN5, CCNG2, CD36, CD44, CD74, CDA, CDADC1, CDIPT, CDK1, CDK4, CDKN1A, CDKN1B, CDKN1C, CDO1, CDS1, CDS2, CEACAM1, CEL, CEMIP, CEMIP2, CENPA, CEPT1, CERK, CERKL, CERS1, CERS2, CERS3, CERS4, CERS5, CERS6, CERT1, CES1, CES2, CES3, CES5A, CFTR, CGA, CH25H, CHAT, CHDH, CHI3L1, CHI3L2, CHIA, CHID1, CHIT1, CHKA, CHKB, CHPF, CHPF2, CHPT1, CHST1, CHST10, CHST11, CHST12, CHST13, CHST14, CHST15, CHST2, CHST3, CHST4, CHST5, CHST6, CHST7, CHST8, CHST9, CHSY1, CHSY3, CITED2, CKB, CKM, CKMT1A, CKMT1B, CKMT2, CLC, CLCN2, CLDN3, CLDN9, CLN6, CLN8, CLYBL, CMAS, CMBL, CMPK1, CMPK2, CNBP, CNDP1, CNDP2, CNEP1R1, CNP, COASY, COG2, COL5A1, COLGALT1, COLGALT2, COMT, COMTD1, COPB2, COQ10A, COQ10B, COQ2, COQ3, COQ4, COQ5, COQ6, COQ7, COQ8A, COQ9, COX10, COX11, COX15, COX16, COX17, COX18, COX19, COX4I1, COX4I2, COX5A, COX5B, COX6A1, COX6A2, COX6B1, COX6B2, COX6C, COX7A1, COX7A2, COX7A2L, COX7B, COX7B2, COX7C, COX8A, COX8C, COXFA4, COXFA4L2, CP, CPNE1, CPNE3, CPNE6, CPNE7, CPOX, CPS1, CPT1A, CPT1B, CPT1C, CPT2, CRABP2, CRAT, CREB1, CREBL2, CRH, CRK, CRKL, CRLS1, CROT, CRPPA, CRYL1, CRYM, CRYZ, CRYZL1, CS, CSAD, CSGALNACT1, CSGALNACT2, CSNK1G2, CSNK2A1, CSNK2A2, CSNK2B, CSRP2, CTBS, CTDNEP1, CTH, CTPS1, CTPS2, CUBN, CWH43, CXCR4, CYB561, CYB561A3, CYB5A, CYB5B, CYB5D1, CYB5D2, CYB5R1, CYB5R2, CYB5R3, CYB5R4, CYB5R5, CYBA, CYBB, CYBRD1, CYC1, CYCS, CYP11A1, CYP11B1, CYP11B2, CYP17A1, CYP19A1, CYP1A1, CYP1A2, CYP1B1, CYP20A1, CYP21A2, CYP24A1, CYP26A1, CYP26B1, CYP26C1, CYP27A1, CYP27B1, CYP27C1, CYP2A13, CYP2A6, CYP2A7, CYP2B6, CYP2C18, CYP2C19, CYP2C8, CYP2C9, CYP2D6, CYP2E1, CYP2J2, CYP2R1, CYP2S1, CYP2U1, CYP2W1, CYP39A1, CYP3A4, CYP3A43, CYP3A5, CYP3A7, CYP46A1, CYP4A11, CYP4A22, CYP4B1, CYP4F11, CYP4F12, CYP4F2, CYP4F22, CYP4F8, CYP4V2, CYP4X1, CYP4Z1, CYP51A1, CYP7A1, CYP7B1, CYP8B1, D2HGDH, DAD1, DAGLA, DAGLB, DAO, DBH, DBI, DBT, DCK, DCN, DCT, DCTD, DCXR, DDAH1, DDAH2, DDC, DDHD1, DDHD2, DDIT3, DDIT4, DDO, DDOST, DDT, DDX20, DECR1, DECR2, DEGS1, DEGS2, DEPDC1, DERA, DGAT1, DGAT2, DGKA, DGKB, DGKD, DGKE, DGKG, DGKH, DGKI, DGKQ, DGKZ, DGUOK, DHCR24, DHCR7, DHDDS, DHDH, DHFR, DHFR2, DHH, DHODH, DHRS1, DHRS11, DHRS12, DHRS13, DHRS2, DHRS3, DHRS7, DHRS7B, DHRS7C, DHRS9, DHTKD1, DIO1, DIO2, DIO3, DKK3, DKKL1, DLAT, DLD, DLST, DMGDH, DOLK, DOLPP1, DPAGT1, DPEP1, DPEP2, DPEP3, DPM1, DPM2, DPM3, DPYD, DPYS, DPYSL2, DPYSL3, DPYSL4, DPYSL5, DSC2, DSE, DSEL, DTNA, DTYMK, DUOX1, DUOX2, DUSP1, DUT, EBP, ECD, ECH1, ECHDC1, ECHDC2, ECHDC3, ECHS1, ECI1, ECI2, EDEM1, EDEM2, EDEM3, EDN1, EDN2, EFNA1, EFNA3, EGFR, EGLN3, EGR1, EHHADH, EIF4E, EIF4E1B, EIF4E2, EIF4EBP1, EIF6, ELF3, ELK1, ELOVL1, ELOVL2, ELOVL3, ELOVL4, ELOVL5, ELOVL6, ELOVL7, ENHO, ENO1, ENO2, ENO3, ENOPH1, ENOSF1, ENOX1, ENOX2, ENPP1, ENPP2, ENPP3, ENPP4, ENPP5, ENPP6, ENPP7, ENTPD1, ENTPD2, ENTPD3, ENTPD4, ENTPD5, ENTPD6, ENTPD7, ENTPD8, EPHX1, EPHX2, EPHX3, EPHX4, ERG28, ERLIN1, ERLIN2, ERO1A, ERRFI1, ESD, ETFA, ETFB, ETFDH, ETNK1, ETNK2, ETNPPL, ETS1, EXOC7, EXT1, EXT2, EXTL1, EXTL2, EXTL3, F3, FA2H, FAAH, FAAH2, FABP1, FABP2, FABP3, FABP4, FABP5, FABP6, FABP7, FADS1, FADS2, FADS3, FADS6, FAH, FAHD1, FAHD2A, FAM162A, FAM3A, FAR1, FAR2, FASN, FAXDC2, FBP1, FBP2, FBXW7, FCSK, FDFT1, FDPS, FDX1, FDX2, FDXR, FECH, FGF1, FGF19, FGF2, FGFR4, FH, FHIT, FIG4, FITM1, FITM2, FKBP4, FLAD1, FLOT1, FLOT2, FMO1, FMO2, FMO3, FMO4, FMO5, FN3K, FN3KRP, FOLH1, FOS, FOSL2, FOXO1, FOXO3, FOXRED1, FOXRED2, FPGS, FPGT, FPR2, FSHB, FTCD, FUCA1, FUCA2, FUT1, FUT2, FUT3, FUT4, FUT5, FUT6, FUT7, FUT8, FUT9, FXN, G6PC1, G6PC2, G6PC3, G6PD, GAA, GAD1, GAD2, GAL3ST1, GAL3ST2, GAL3ST3, GAL3ST4, GALC, GALE, GALK1, GALK2, GALM, GALNS, GALNT1, GALNT10, GALNT11, GALNT12, GALNT13, GALNT14, GALNT15, GALNT16, GALNT17, GALNT18, GALNT2, GALNT3, GALNT4, GALNT5, GALNT6, GALNT7, GALNT8, GALNT9, GALNTL5, GALT, GAMT, GANAB, GANC, GAPDH, GAPDHS, GART, GATM, GBA1, GBA2, GBA3, GBE1, GBGT1, GCAT, GCDH, GCH1, GCK, GCLC, GCLM, GCNT1, GCNT2, GCNT3, GCNT4, GCNT7, GDA, GDE1, GDPD1, GDPD2, GDPD3, GDPD5, GFI1, GFOD1, GFOD2, GFPT1, GFPT2, GFUS, GGH, GGPS1, GGT5, GGT6, GGT7, GGTLC1, GIP, GK, GK2, GK5, GLA, GLB1, GLB1L, GLB1L2, GLB1L3, GLCE, GLDC, GLO1, GLOD4, GLOD5, GLRX, GLRX2, GLRX3, GLRX5, GLS, GLS2, GLT1D1, GLT8D1, GLT8D2, GLUD1, GLUD2, GLUL, GLYAT, GLYATL1, GLYATL2, GLYCTK, GM2A, GMDS, GMPPA, GMPPB, GMPR, GMPR2, GNE, GNMT, GNPAT, GNPDA1, GNPDA2, GNPNAT1, GNPTAB, GNPTG, GNS, GOT1, GOT1L1, GOT2, GPAA1, GPAM, GPAT2, GPAT3, GPAT4, GPC1, GPC3, GPC4, GPD1, GPD1L, GPD2, GPER1, GPHN, GPI, GPLD1, GPR87, GPT, GPT2, GPX2, GPX3, GPX4, GPX5, GPX7, GPX8, GRB2, GRHPR, GRPEL1, GSK3B, GSR, GSS, GSTA1, GSTA3, GSTA4, GSTCD, GSTK1, GSTM3, GSTM4, GSTM5, GSTO1, GSTO2, GSTP1, GSTT1, GSTZ1, GUCY1A1, GUCY1A2, GUCY1B1, GUCY2C, GUCY2D, GUCY2F, GUK1, GUSB, GXYLT1, GXYLT2, GYG1, GYG2, GYS1, GYS2, H6PD, HAAO, HACD1, HACD2, HACD3, HACD4, HACL1, HACL2, HADH, HADHA, HADHB, HAGH, HAGHL, HAL, HAO1, HAO2, HAS1, HAS2, HAS3, HAX1, HCCS, HDC, HDHD5, HDLBP, HEXA, HEXB, HEXD, HGD, HGSNAT, HIBADH, HIBCH, HIF1A, HINT2, HK1, HK2, HK3, HKDC1, HLCS, HMBS, HMGCL, HMGCLL1, HMGCR, HMGCS1, HMGCS2, HMMR, HMOX1, HMOX2, HNMT, HOMER1, HOXB9, HPD, HPDL, HPGD, HPGDS, HPRT1, HPSE, HPSE2, HRAS, HS2ST1, HS3ST1, HS3ST2, HS3ST3A1, HS3ST3B1, HS3ST5, HS3ST6, HS6ST2, HS6ST3, HSD11B1, HSD11B1L, HSD11B2, HSD17B1, HSD17B10, HSD17B11, HSD17B12, HSD17B13, HSD17B14, HSD17B2, HSD17B3, HSD17B4, HSD17B6, HSD17B7, HSD17B8, HSD3B1, HSD3B2, HSD3B7, HSDL1, HSDL2, HSPA5, HSPA9, HTR2A, HTR2B, HTR2C, HTRA2, HYAL1, HYAL2, HYAL3, HYAL4, HYI, IAH1, IDH1, IDH2, IDH3A, IDH3B, IDH3G, IDI1, IDI2, IDNK, IDO1, IDO2, IDS, IDUA, IER3, IFNG, IGFBP1, IGFBP3, IGFBP7, IKBKB, IL13RA1, IL1B, IL4I1, IL6, ILK, IMMT, IMPA1, IMPA2, IMPDH1, IMPDH2, INHA, INMT, INPP1, INPP4A, INPP4B, INPP5A, INPP5B, INPP5D, INPP5E, INPP5F, INPP5J, INPP5K, INPPL1, INS, INSIG1, INSIG2, INSR, IP6K1, IP6K2, IP6K3, IPMK, IPPK, IRS1, IRS2, IRS4, ISCA1, ISCA2, ISCU, ISG20, ISYNA1, ITPA, ITPK1, ITPKA, ITPKB, ITPKC, IVD, IYD, JMJD6, JUN, KDELR3, KDM1A, KDM1B, KDM3A, KDSR, KHK, KIF20A, KIF2A, KIF5A, KL, KLF6, KLF7, KLHL24, KMO, KPNB1, KRAS, KYAT1, KYAT3, KYNU, L2HGDH, LALBA, LAP3, LARGE1, LARGE2, LBR, LCAT, LCLAT1, LCT, LDHA, LDHAL6A, LDHAL6B, LDHB, LDHC, LDHD, LDLR, LEP, LGSN, LHB, LHPP, LHX9, LIAS, LIPA, LIPC, LIPE, LIPF, LIPG, LIPH, LIPI, LIPJ, LIPT1, LNPEP, LOX, LPCAT1, LPCAT2, LPCAT3, LPCAT4, LPGAT1, LPIN1, LPIN2, LPIN3, LPL, LPO, LRAT, LRPPRC, LSS, LTA4H, LTC4S, LXN, LYG1, LYPLA1, LYPLA2, LYPLAL1, LYZ, LYZL4, LYZL6, MAFF, MALRD1, MAN1A1, MAN1A2, MAN1B1, MAN1C1, MAN2A1, MAN2A2, MAN2B1, MAN2B2, MAN2C1, MANBA, MANBAL, MANEA, MANEAL, MAOA, MAOB, MAP2K1, MAP2K2, MAP3K1, MAPDA, MAPK1, MAPK10, MAPK3, MAPK8, MAPK9, MAT1A, MAT2A, MAT2B, MBOAT1, MBOAT2, MBOAT7, MBTPS1, MBTPS2, MCAT, MCCC1, MCCC2, MCEE, MDH1, MDH1B, MDH2, ME1, ME2, ME3, MECR, MED1, MED24, MERTK, MET, MFN2, MFNG, MFSD2A, MGAM, MGAT1, MGAT2, MGAT3, MGAT4A, MGAT4B, MGAT4C, MGAT5, MGAT5B, MGLL, MGST1, MGST2, MGST3, MICAL1, MICAL2, MICAL3, MID1IP1, MIF, MINPP1, MIOX, MKNK1, MKNK2, MLXIPL, MLYCD, MMAB, MMACHC, MMADHC, MME, MMEL1, MMP1, MMUT, MOCOS, MOCS1, MOCS2, MOCS3, MOGAT1, MOGAT2, MOGAT3, MOGS, MPC1, MPI, MPO, MPPE1, MPST, MRPL11, MRPL15, MRPL34, MRPL35, MRPS11, MRPS12, MRPS15, MRPS22, MRPS30, MSMO1, MSRA, MSRB1, MSRB2, MSRB3, MT1E, MT2A, MTAP, MTARC2, MTFMT, MTHFD1, MTHFD1L, MTHFD2, MTHFD2L, MTHFR, MTHFS, MTHFSD, MTM1, MTMR1, MTMR12, MTMR14, MTMR2, MTMR3, MTMR4, MTMR6, MTMR7, MTMR8, MTMR9, MTOR, MTR, MTRF1, MTRR, MTTP, MTX2, MVD, MVK, MXI1, MYC, MYH9, MYO5A, NAA20, NAA35, NAA40, NAA50, NAA60, NAAA, NAALAD2, NAALADL1, NAALADL2, NADK, NADSYN1, NAGA, NAGK, NAGLU, NAGPA, NAGS, NAMPT, NANP, NANS, NAPEPLD, NAPRT, NASP, NAT1, NAT10, NAT14, NAT2, NAT8, NAT9, NCAN, NCEH1, NDRG1, NDST1, NDST2, NDST3, NDST4, NDUFA1, NDUFA10, NDUFA11, NDUFA12, NDUFA13, NDUFA2, NDUFA3, NDUFA5, NDUFA6, NDUFA7, NDUFA8, NDUFA9, NDUFAB1, NDUFAF1, NDUFB1, NDUFB10, NDUFB11, NDUFB2, NDUFB3, NDUFB4, NDUFB5, NDUFB6, NDUFB7, NDUFB8, NDUFB9, NDUFC1, NDUFC2, NDUFS1, NDUFS2, NDUFS3, NDUFS4, NDUFS5, NDUFS6, NDUFS7, NDUFS8, NDUFV1, NDUFV2, NDUFV3, NEDD4L, NEU1, NEU2, NEU3, NEU4, NFE2L1, NFIL3, NFKB1, NFS1, NFYA, NFYB, NFYC, NIT1, NIT2, NME1, NME1-NME2, NME2, NME3, NME4, NME5, NME6, NME7, NMNAT1, NMNAT2, NMNAT3, NMRAL1, NMRK1, NNMT, NNT, NOCT, NOS1, NOS2, NOS3, NOX1, NOX3, NOX4, NOX5, NPC1L1, NPL, NPR1, NPR2, NPR3, NQO1, NQO2, NR0B1, NR1D1, NR1H2, NR1H3, NR1H4, NR3C1, NR5A1, NRAS, NSDHL, NSMAF, NT5C, NT5C1A, NT5C1B, NT5C2, NT5C3A, NT5C3B, NT5DC1, NT5DC2, NT5DC3, NT5DC4, NT5E, NT5M, NUDT1, NUDT10, NUDT11, NUDT12, NUDT13, NUDT14, NUDT15, NUDT16, NUDT16L1, NUDT17, NUDT18, NUDT19, NUDT2, NUDT21, NUDT22, NUDT3, NUDT4, NUDT5, NUDT6, NUDT7, NUDT9, NUS1, OAS1, OAS2, OAS3, OASL, OAT, OCRL, ODC1, OGA, OGDH, OGDHL, OGFOD1, OGFOD2, OLAH, OLR1, OPA1, ORMDL1, ORMDL2, ORMDL3, OSBP, OSBPL1A, OSBPL2, OSBPL3, OSBPL6, OSBPL7, OSBPL9, OTC, OXA1L, OXCT1, OXCT2, OXSM, P2RX1, P2RX7, P4HA1, P4HA2, P4HA3, PADI1, PAH, PAICS, PAM, PANK1, PANK2, PANK3, PANK4, PAOX, PAPSS1, PAPSS2, PAXIP1, PBX1, PC, PCBD1, PCBD2, PCCA, PCCB, PCK1, PCK2, PCTP, PCYOX1, PCYOX1L, PCYT1A, PCYT1B, PCYT2, PDE10A, PDE11A, PDE12, PDE1A, PDE1B, PDE1C, PDE2A, PDE3A, PDE3B, PDE4A, PDE4B, PDE4C, PDE4D, PDE5A, PDE6A, PDE6B, PDE6C, PDE6D, PDE6G, PDE6H, PDE7A, PDE7B, PDE8A, PDE8B, PDE9A, PDGFA, PDGFB, PDHA1, PDHA2, PDHB, PDHX, PDK1, PDK3, PDK4, PDP1, PDPK1, PDSS1, PDSS2, PDXK, PDXP, PECR, PEMT, PEX7, PFAS, PFKFB1, PFKFB2, PFKFB3, PFKFB4, PFKL, PFKM, PFKP, PGAM1, PGAM2, PGAM5, PGAP1, PGAP2, PGAP3, PGD, PGF, PGK1, PGK2, PGLS, PGM1, PGM2, PGM2L1, PGM3, PGM5, PGS1, PHB2, PHGDH, PHKA1, PHKA2, PHKB, PHKG1, PHKG2, PHOSPHO1, PHOSPHO2, PHYH, PHYHD1, PHYKPL, PI4K2A, PI4K2B, PI4KA, PI4KB, PIBF1, PIGA, PIGB, PIGC, PIGF, PIGG, PIGH, PIGK, PIGL, PIGM, PIGN, PIGO, PIGP, PIGQ, PIGS, PIGT, PIGU, PIGV, PIGW, PIGX, PIGY, PIGZ, PIK3C2A, PIK3C2B, PIK3C2G, PIK3C3, PIK3CA, PIK3CB, PIK3CD, PIK3CG, PIK3R1, PIK3R2, PIK3R3, PIK3R4, PIK3R5, PIK3R6, PIKFYVE, PIM1, PIP4K2A, PIP4K2B, PIP4K2C, PIP5K1A, PIP5K1B, PIP5K1C, PIPOX, PISD, PITPNM1, PITPNM2, PITPNM3, PKLR, PKM, PKP1, PKP2, PLA1A, PLA2G10, PLA2G12A, PLA2G12B, PLA2G15, PLA2G1B, PLA2G2A, PLA2G2D, PLA2G2E, PLA2G2F, PLA2G3, PLA2G4A, PLA2G4B, PLA2G4C, PLA2G4D, PLA2G4F, PLA2G5, PLA2G6, PLA2G7, PLAAT3, PLAC8, PLAUR, PLB1, PLCB1, PLCB2, PLCB3, PLCB4, PLCD1, PLCD3, PLCD4, PLCE1, PLCG1, PLCG2, PLCH1, PLCH2, PLCL1, PLCL2, PLCXD2, PLCXD3, PLCZ1, PLD1, PLD2, PLD3, PLD4, PLD5, PLD6, PLEKHA1, PLEKHA2, PLEKHA3, PLEKHA4, PLEKHA8, PLIN1, PLIN2, PLIN5, PLOD1, PLOD2, PLP1, PLPP1, PLPP2, PLPP3, PLPP4, PLPP5, PLPP6, PLPP7, PLPPR2, PLPPR3, PLPPR4, PLPPR5, PLSCR1, PLTP, PMM1, PMM2, PMPCA, PMVK, PNLIP, PNLIPRP1, PNLIPRP2, PNLIPRP3, PNMT, PNP, PNPLA1, PNPLA2, PNPLA3, PNPLA4, PNPLA5, PNPLA6, PNPLA7, PNPLA8, PNPO, PNPT1, PNRC1, POFUT1, POFUT2, POFUT3, POFUT4, POLA1, POLA2, POLD1, POLD2, POLD3, POLD4, POLE, POLE2, POLE3, POLE4, POLR1A, POLR1B, POLR1C, POLR1D, POLR1E, POLR1H, POLR2A, POLR2B, POLR2C, POLR2D, POLR2E, POLR2F, POLR2G, POLR2H, POLR2I, POLR2J, POLR2J2, POLR2J3, POLR2K, POLR2L, POLR3A, POLR3B, POLR3C, POLR3D, POLR3F, POLR3G, POLR3GL, POLR3H, POLR3K, POMGNT1, POMT1, POMT2, PON1, PON2, PON3, POR, PPA1, PPA2, PPARA, PPARD, PPARG, PPARGC1A, PPAT, PPCDC, PPCS, PPFIA4, PPIA, PPIP5K1, PPIP5K2, PPM1L, PPOX, PPP1CA, PPP1CB, PPP1CC, PPP1R15A, PPP1R3A, PPP1R3B, PPP1R3C, PPP1R3D, PPP2CB, PRDX1, PRDX2, PRDX3, PRDX4, PRDX5, PRDX6, PRIM1, PRIM2, PRKAA1, PRKAA2, PRKAB1, PRKAB2, PRKACA, PRKACB, PRKACG, PRKAG1, PRKAG2, PRKAG3, PRKAR1A, PRKAR1B, PRKAR2A, PRKAR2B, PRKCA, PRKCD, PRKCI, PRKCZ, PRKD1, PRKD2, PRKD3, PRKX, PRLR, PRODH, PRODH2, PROX1, PRPF19, PRPS1, PRPS1L1, PRPS2, PRPSAP1, PRPSAP2, PRXL2B, PSAT1, PSMC4, PSPH, PTDSS1, PTDSS2, PTEN, PTER, PTGDS, PTGES, PTGES2, PTGES3, PTGIS, PTGR1, PTGR2, PTGR3, PTGS1, PTGS2, PTPMT1, PTPN1, PTPN13, PTPRF, PTS, PYCR1, PYCR2, PYCR3, PYGB, PYGL, PYGM, PYURF, QDPR, QKI, QPRT, QSOX1, QTGAL, QTMAN, RAB14, RAB38, RAB4A, RAB5A, RACK1, RAF1, RAN, RAPGEF1, RARS1, RBCK1, RBKS, RBP1, RBPJ, RDH10, RDH11, RDH12, RDH13, RDH14, RDH16, RDH5, RDH8, RENBP, REST, RETSAT, RFK, RGN, RHEB, RHOQ, RHOT1, RHOT2, RORA, RPE, RPE65, RPEL1, RPIA, RPS6, RPS6KB1, RPS6KB2, RPTOR, RRAGD, RRM1, RRM2, RRM2B, RUFY1, RXRA, RXRB, RXRG, S100A4, SACM1L, SAMD8, SAP30, SARDH, SAT1, SAT2, SBF1, SC5D, SCAP, SCARB1, SCCPDH, SCD, SCD5, SCLY, SCP2, SCP2D1, SDC1, SDC2, SDC3, SDC4, SDHA, SDHAF3, SDHB, SDHC, SDHD, SDR16C5, SDR39U1, SDR42E1, SDR42E2, SDR9C7, SDS, SDSL, SEC14L2, SELENBP1, SELENOI, SEPHS1, SEPHS2, SERAC1, SERINC1, SERINC4, SERINC5, SERPINA12, SERPINE1, SF1, SGMS1, SGMS2, SGPL1, SGPP1, SGPP2, SGSH, SH2B2, SH3YL1, SHC1, SHC2, SHC3, SHC4, SHMT1, SHMT2, SHPK, SI, SIAE, SIAH2, SIK1, SIRT1, SIRT3, SIRT4, SLC16A3, SLC25A1, SLC25A10, SLC25A11, SLC25A12, SLC25A13, SLC25A15, SLC25A20, SLC25A3, SLC25A4, SLC25A5, SLC25A6, SLC27A1, SLC27A2, SLC27A4, SLC27A5, SLC27A6, SLC2A1, SLC2A3, SLC2A4, SLC2A5, SLC35A3, SLC37A4, SLC44A1, SLC44A2, SLC44A3, SLC44A4, SLC44A5, SLC45A3, SLC6A6, SMOX, SMPD1, SMPD2, SMPD3, SMPD4, SMPDL3A, SMPDL3B, SMS, SNAI1, SNAI2, SOAT1, SOAT2, SOCS1, SOCS2, SOCS3, SOCS4, SOD1, SOD2, SOD3, SORBS1, SOS1, SOS2, SOX9, SP1, SPAG4, SPAM1, SPHK1, SPHK2, SPR, SPTLC1, SPTLC2, SPTLC3, SPTSSA, SPTSSB, SQLE, SQOR, SRD5A1, SRD5A2, SRD5A3, SREBF1, SREBF2, SRM, SRPX, SRR, SRXN1, ST3GAL1, ST3GAL2, ST3GAL3, ST3GAL4, ST3GAL5, ST3GAL6, ST6GAL1, ST6GAL2, ST6GALNAC1, ST6GALNAC2, ST6GALNAC3, ST6GALNAC4, ST6GALNAC5, ST6GALNAC6, ST8SIA1, ST8SIA2, ST8SIA3, ST8SIA4, ST8SIA5, ST8SIA6, STAR, STARD10, STARD3, STARD3NL, STARD4, STARD7, STBD1, STC1, STC2, STMN1, STS, SUCLA2, SUCLG1, SUCLG2, SULF1, SULF2, SULT1A1, SULT1A2, SULT1B1, SULT1C2, SULT1C4, SULT1E1, SULT2A1, SULT2B1, SULT4A1, SUOX, SUPV3L1, SURF1, SYNJ1, SYNJ2, TALDO1, TAMM41, TAT, TBXAS1, TCIRG1, TDO2, TECR, TECRL, TES, TFCP2L1, TFF3, TGDS, TGFA, TGFB3, TGFBI, TGM2, TH, THEM4, THEM5, THNSL1, THNSL2, THRSP, THTPA, TIGAR, TIMM10, TIMM13, TIMM17A, TIMM50, TIMM8B, TIMM9, TIPARP, TK1, TK2, TKFC, TKT, TKTL1, TKTL2, TLCD3B, TM7SF2, TMEM38B, TMEM45A, TNF, TNFAIP3, TNFRSF1A, TOMM22, TOMM70, TPBG, TPD52, TPH1, TPH2, TPI1, TPK1, TPMT, TPO, TPST1, TPST2, TPTE2, TREH, TRERF1, TREX1, TRIB3, TRIP10, TSC1, TSC2, TSPO, TSPOAP1, TST, TXN, TXNRD1, TXNRD2, TXNRD3, TYMP, TYMS, TYR, TYRP1, UAP1, UAP1L1, UBC, UCK1, UCK2, UCKL1, UCP1, UEVLD, UGCG, UGDH, UGGT1, UGGT2, UGP2, UGT1A6, UGT1A8, UGT2A3, UGT2B17, UGT2B4, UGT3A1, UGT8, UMPS, UPB1, UPP1, UPP2, UPRT, UQCR10, UQCR11, UQCRB, UQCRC1, UQCRC2, UQCRFS1, UQCRH, UQCRQ, UROC1, UROD, UROS, UST, UXS1, VAC14, VAPA, VAPB, VCAN, VDAC1, VDAC2, VDAC3, VDR, VEGFA, VHL, VKORC1, VLDLR, WARS1, WARS2, WDTC1, WNT4, WSB1, WWOX, XBP1, XDH, XPNPEP1, XYLB, XYLT1, XYLT2, ZBTB20, ZFP36, ZNF292, ZP3

Column: crc-22-0061-s01.xlsx-S14-Unnamed_7
Caption: data were obtained through FireBrowse. File names from each cancer site are documented in **Supplementary Table S17**  Supplementary Tables  Click here for additional data file
Genes (6): OAZ1, OAZ2, SAT1, SLC7A5, SLC7A7, SMS
